Paper: PMC5400643
Gene lists read by software from the paper's tables and supplementary files (Rummagene). Names were converted to human gene symbols, whatever the organism studied; row order is not kept.

Column: oncotarget-08-22023-s003.xls-工作表3-Unnamed_1
Caption: and sequencing data quality assessment parameters are listed out in Supplementary Table 1 and **2**
Genes (12): BRAF, CTNNB1, EIF1AX, GNAS, KRAS, NRAS, PIK3CA, PTEN, RET, TERT, TP53, TSHR

Column: oncotarget-08-22023-s004.xls-工作表4-Unnamed_1
Caption: 11 genes across all samples. All details about mutations identified can be found in **Supplementary Table 3**
Genes (18): AKT1, ALK, BRAF, CTNNB1, EIF1AX, ETV6, GNAS, HRAS, KRAS, NRAS, NTRK1, PIK3CA, PPARG, PTEN, RET, TERT, TP53, TSHR
